Gene lists read by software from the paper's tables and supplementary files (Rummagene). Names were converted to human gene symbols, whatever the organism studied; row order is not kept.

Genes (2105): NR3C2, CCL7, FPR1, HUWE1, KDM8, PERP, ANK1, EZH2, ARPP19, FABP1, FBXL18, CCNB1, PIK3R2, TGM3, FRS2, RRAD, MLLT11, EP300, SETD1A, CHUK, DEDD, IFI6, KYAT1, CCL4, GSDMD, TNFSF13B, ALDOA, HARS2, BGLAP, H2AX, ONECUT2, ATP6V1C1, HPX, IL31, FGL2, HAS1, JUN, RP1L1, CCL5, FUT3, ACHE, LAMP1, SLPI, IL22, ABCC1, SLFN11, ALDOB, OXA1L, SLC4A1, TNFRSF1A, CDK1, HDAC3, PHLPP1, CCL2, SMG7, DNAJC5, MKRN1, KRT8, ARR3, AKAP3, MKI67, LEPR, VLDLR, CDK6, GATA2, CXCR4, ALG12, TBXA2R, CALM2, HTR2B, ERRFI1, TCEA3, ITGA5, NEDD4L, VEGFA, SFN, SMURF1, MAP4K4, CD44, PLA2G6, HIPK1, DLL4, SERPINB4, INTS4, MST1, TRAF3IP2, COL12A1, HCK, AQP3, FN1, SFTPD, CCK, EYA2, GBP5, PSAP, SMC1A, AREG, CDIP1, GGCX, IL16, ESYT1, SCRIB, PIM1, GRP, IL17RA, TBL1XR1, ATP6V1E1, GC, TGFB2, DBN1, IGFBP2, MAP3K7, DSP, IBSP, DLL1, RPSA, HOXA2, THY1, HAND2, ATP6V1D, IL33, ECM1, TNFRSF12A, KLK3, FLNA, ACVR1, VPS39, CYLD, B3GALT4, SCG3, HLA-DQA1, YWHAB, TUB, CASP7, SLC17A5, MYO5A, TNNT1, EOMES, VTN, PLAUR, MCEE, EMILIN1, TFF2, CDK9, MS4A1, FOXA2, HLA-DRB3, RARA, TRIAP1, CD207, IFI16, TAL1, H2BC21, TNFRSF25, PSMB8, HBB, RAD51C, MUC16, ANGPT2, FAH, HOXA10, KCNAB1, CXCL8, CHRNA7, GFRA2, DSPP, DEPTOR, CNR1, CDKN2AIP, PAK2, ADAMTSL1, PYCARD, HAS3, KAT2A, NPM1, RNF34, TP63, MAL, GNRH2, NHERF1, ICAM3, KLF6, GKN2, FAIM, RAB11A, NEUROD1, DRD1, NEU1, CERK, CD1A, SERPINC1, VIM, EGFR, F2R, MTRR, ORMDL3, PPARGC1A, PON1, S100B, PAX6, CCL28, NOTCH2, DNMT3A, IL3, TF, IGFBP5, GFI1B, RTEL1, CD14, MYCN, CD1B, NCK1, GABRG2, PRKAA1, HSPB1, MAP1LC3B, VAV1, ENOX2, FSHR, BECN1, ADAM10, GULP1, OCRL, NFIL3, ZMYND11, G3BP1, SIRT1, PDIA2, ITM2C, DNM1, CCKAR, CHMP5, ADORA3, EPO, PON3, CDC42, ZRANB2, MVP, TRPM7, TTR, IL1RN, LARS1, ACP1, TP53, CEP170, MPP1, DFFB, SNAI2, TBXT, PMP2, DKC1, CASP10, TLX3, ACE2, PLP1, SKP1, CDK2AP1, NMB, RET, FGA, PIK3CD, KLK11, USP18, BNIP3, NDUFS3, EDN1, BMPR1A, HSF1, TERF2, PTEN, PRKAR1A, ADCY3, F8, NGLY1, TLR3, HMMR, NFKB1, PIK3CA, PRDX6, MAPK3, RB1, ACAD9, HDGF, UBE2V1, COL9A1, EIF5, DEFA6, ATG14, FCN3, GRIN2C, NR1H2, SLC7A7, KL, DNM2, XDH, DOK1, ZEB1, PRDX2, WEE1, GABBR2, AMY1C, CASP14, PLCG1, CLGN, GPC4, AGER, FGF17, B4GALT1, IGFBP6, PPIC, ITPRIP, UNC5A, VHL, DTNB, CANT1, GNRH1, CDKN2A, NR2F1, EMILIN2, IL10, YWHAQ, APEX1, GRIN2B, PAX7, DCTN1, TRIM21, MTTP, PTGFR, RIGI, FOXO1, STX1A, HABP2, POU1F1, HK1, EEF2K, MET, FAT1, F9, MAPK7, TMBIM1, CRP, HES1, TCF3, SETD2, NCOR1, RALB, FLG, EBF3, ORAI1, TIMMDC1, PLG, ATP6V1B2, ATP2C1, CEBPB, MPL, CALM3, PGM1, MAP2K1, FGF9, DTNA, CDKN1A, SIK2, MCL1, CFB, TYRP1, PIK3R1, HLA-G, PAK4, NPY2R, EGF, DRD4, NR4A2, MME, RRM2, SERPING1, NFKBIA, IFNA2, ATPAF2, NEU4, MAGED1, GLI2, MAPK14, NBEA, SRC, IGFL3, CD27, HAS2, DAXX, ANO1, IL1A, YAP1, SYNGAP1, SGPP1, GAST, PSMB9, UNC13D, NOXA1, TOX3, CSNK1G3, LMNA, C4B, CTNNA1, TYK2, RASA2, LGI1, C1S, ATL1, NUTF2, LPA, HSD17B10, TYMS, TGFB1, ESYT2, CHST6, PVALB, ARHGEF40, CSF3R, CXCL5, UBC, ALG6, IL1B, FAF1, PARD6G, MYB, NTS, TPMT, TCN1, BCL2L11, TAT, MFGE8, TANGO2, LBR, DLX4, UPK1A, TRPV6, PKN1, BIRC2, CNTF, CAV3, REN, ATP7B, STXBP2, OXT, ACTR1A, GSN, NRP1, APOBEC3F, TIRAP, IL27, DBH, BIN1, HLA-DRB4, PAWR, HSPA1B, SCNM1, PIK3CG, SERPINE2, SFTPB, NOX4, SCGB1A1, BCL2L14, FANCD2, PRODH, SLC18A2, ITIH4, HTRA2, HIF1AN, IL5, ATRX, GRIN3B, LYST, WIPI1, MAPT, SCN9A, ESR2, GLYATL1, TFF3, ERBB2, CACNA1C, ITGA2B, IGFBP4, CCL22, ATG2A, SLC26A2, TNFRSF10D, BCL2, CHRNA4, RTKN2, NLRP3, SLC12A5, ATP6V1B1, CP, BPI, CD40, EPHA5, VASP, S1PR2, TAP1, PAK1, SOX9, UBE2E1, CLPB, CD4, GP2, DNMT1, TIMP2, GPT, RNASE1, HMGN2, TCF23, MLLT3, NR1H4, MAPK1, CSF2, TNNT2, STAT5B, CYP2E1, NPR1, RRM2B, GCLM, SV2A, DELE1, EYA4, ABCG2, BMX, TET3, FCER2, CALB1, BAG3, PPP2R1A, FBXL5, BCL2L15, STRADB, DOK2, DNAJA4, SUMO2, LMAN1, NFE2L2, IFNA1, IL9, PAK5, HDAC7, TMBIM6, PRKAB1, ITCH, ING2, PRNP, DDX47, MMP8, MELTF, TACR2, EFNA5, G6PD, ARSA, PSMD8, DEFB4A, ME1, HBG2, COL6A1, PDPN, STMN1, CD55, SKP2, GRIN1, KALRN, AGR2, PTN, MAP3K5, CBFB, CASP8, GPD2, SOX21, RUNX1T1, EFNA3, ORM1, STXBP1, RGS7, STAT6, CCR7, REST, GLRX, CKM, GCGR, AGRP, PANX2, HNF1B, GLUL, PQBP1, AHCY, ALOX5, CDC25C, EPN3, NTN1, TSPO, SHARPIN, KCND2, GNA14, SOST, FEM1B, CERS1, SCAP, MMP16, BCL2L10, PARP1, MUS81, MT-CO2, CRK, NMBR, SMAD3, NAMPT, DCT, ODC1, BMP6, UBE2N, KCNA2, ADAM33, PROM1, PRDM1, CYP1A1, TNFRSF10C, PARN, TFRC, ESRRA, CD38, ACOX1, SLC35B2, FGF8, STYX, SP100, SORT1, PF4, CD200R1, FOXA1, FOXO4, TLR4, HSPA5, MMACHC, TSG101, CDK5R1, FCMR, MMP14, ATP6V1H, NTF4, DNM3, METAP2, IRF7, EDN3, CGA, CD248, DAPK3, APAF1, TFPI, HLA-DQB1, C1R, ABCF1, ATP6V0A2, ETV6, IL24, CD274, PDYN, DDIT3, ZFYVE1, JMJD6, YWHAG, ELN, STX11, CD28, ULK1, IL15, ALB, YY1, DEFA5, CUBN, LGALS3BP, NPPB, CCL18, SDC1, FOXP3, BAD, ANGPT1, HYAL1, ACIN1, GLRX2, NAAA, CDX2, IRAK4, LRRK2, GJB1, SLAMF1, FGR, IL17A, IDH1, NGFR, HLA-C, H4C1, DEDD2, VDAC2, CXCL11, CCL23, CFH, TRIM22, BCAR1, TLR6, GAPDH, CIITA, HELLS, SRSF1, IL6ST, GDI1, ARHGEF2, TMEM11, TP53INP2, DLD, DHCR7, RHOD, IFITM3, GALNT3, FOLH1, TPT1, LRPPRC, ALG8, PTK2, FGF6, CXCL12, TNFRSF8, CTSS, CD74, MYF5, ROCK1, PRKCA, ADIPOQ, PRKACA, BRCA1, CUL7, CCL3, ITGA4, CSF1, GATA3, KCNK2, IL21, PLTP, BIRC5, BUB1, KDM1A, DUSP19, ARG1, SMPD1, FYN, EPS15, BCL2A1, MBP, CRIPTO, TYR, GLI3, NTF3, MTUS1, UHRF1, ITGAX, PLK3, TET1, TOP2A, CD80, RIPK3, CREBBP, CTSL, AHSG, MYOG, PI3, PRKCZ, PIK3R3, CEBPA, PARD6B, SI, FGF7, MTR, VSX2, HLA-E, CNOT1, FERMT2, CHGA, HSPB2, CUL3, HBE1, VAV2, SH2B1, EMP2, CSN2, CCN6, ACSF3, INPPL1, TNXB, SMAD1, HFE, TRIM32, ITGAM, VCAN, FOXO3, SIRT7, CCNH, WWP1, MSTN, GAL, LIN7C, PPP3CA, FNBP1, AHSP, FBXL17, SPON1, PRKCD, CBL, CYP27B1, CYP1B1, ABCC9, RASD1, TMED7-TICAM2, GCG, COQ6, ACP3, SFPQ, PRG4, DCN, LCK, CD1D, NSUN2, TMPRSS2, HSD11B2, CCL24, TRAF6, BMPR2, HSPB8, OGN, FMR1, MDM2, ARTN, PTX3, ITGB2, SLA, TIMELESS, BHMT, NOD2, SUMO3, GPSM2, ATG5, CCL17, LY96, AVPR1A, ESR1, GFM1, OLIG2, KLF4, FGFR4, CASR, HNRNPU, SMAD6, SRCIN1, UTS2, IGFBP7, EGLN1, CASP5, PASK, CD46, KNG1, FABP5, SAMHD1, BAP1, HYAL2, SLC25A15, FGF1, PROCR, RAB6A, RNF10, SOS1, PLEKHG4, MOAP1, ADGRV1, EGR1, ARID1A, MESP2, MAPK8IP3, FOS, HOXB4, C5, PRDX5, FBXL16, MAP3K2, CNOT2, TSLP, BCL11B, HLA-DRA, ALOX15, STRADA, PLD1, FABP4, HTT, GHRL, PMM2, BCL10, ITK, BLOC1S2, MTSS1, GZMA, FGG, AKR1C3, PROC, SERPINA3, CD40LG, DEFB1, CYP2D6, PELI3, HADH, SP1, HEY1, PHOX2B, BCL2L1, CX3CL1, HSD11B1, SH3RF1, KRT10, APOA1, TH, NUMB, GFRAL, MICOS13, ISL1, HIF1A, CDH3, MPDU1, DOCK8, GALNT14, MBTPS1, NOMO1, CIAO2B, MAP4K1, ST6GAL1, FGF21, POSTN, CDH2, HLA-DRB1, APOH, RSPO2, DTX1, TOLLIP, CGAS, SERPINE1, STK11, CCL26, UBE2D2, SQSTM1, CYCS, PPP1R13B, PARPBP, IDO1, ACVR1B, SPINT1, PLSCR1, GJA5, F3, SST, PITX2, PTF1A, SARM1, KIF16B, FGF10, PSEN1, PTH, NEDD8, EIF2AK3, MAP2K5, ID4, CHI3L1, NCS1, PPP1CA, NRCAM, MYBL1, NOTCH4, CD180, SLC18A3, SERPINF2, LBP, COQ3, COMT, COL4A4, STOML2, GPX1, SEMA5A, GNGT1, HMGB2, SGCA, DRD3, SIAH2, GNAI1, FASLG, FGF18, HRH2, ITGB5, TUG1, HSPA1A, CDH13, PEA15, KRT7, CD47, ABCA1, IL1R1, SUV39H1, MPZ, ATP5MK, H3C1, SMAD7, MMUT, TFPI2, IL18, ITGAV, STK4, ERLEC1, ELANE, PSME1, CPB2, F11, OXTR, EFEMP1, OTUD7B, LACTB, HMOX1, ZBTB16, MGMT, SKIL, TLR7, POLR2L, EIF5B, GGT1, GRAMD1A, MAP1B, CEP170B, IFT57, KLF11, SPARC, DYM, NBAS, SMAD5, UMOD, PHOX2A, NOA1, NRTN, AGA, ABL2, ALPP, SRPX, ICAM1, EZR, FBN1, RPS6KA1, DNM1L, AHR, CD86, WDR45, PNPLA6, PHIP, DKK1, TAB2, PEAR1, PNKD, SNX16, PSMD4, NGF, PMAIP1, NRAS, GRIPAP1, CHAT, SCRT2, F13A1, HIPK2, ASXL1, NOL3, BLK, CA3, GLP2R, NDUFS2, ACTG2, SOAT1, CTBP2, CCND3, TNFRSF21, SERPINA5, EPX, CST3, LOX, WNT7A, SELE, EPOR, ZBTB7A, CERS6, CSTB, DIAPH2, CARD10, RNF213, MMP2, IL7, SGCD, F10, PXK, TOPORS, MADD, BLVRB, DLC1, JAK3, CD69, ACO1, EPHA7, FBXL7, KIF2B, P2RX3, SYAP1, COL4A2, PEX1, PIK3C2A, COL3A1, XPO1, GALNT2, ELOB, HIP1, GRIN3A, LTBR, SLC2A1, POLH, PCNA, CSF2RB, PRKAR1B, HSP90AB1, P2RX7, XIAP, IKBKB, HPCAL4, PRKDC, YWHAH, PRKN, F5, DAB2IP, USP8, TBX5, NUDT6, RINT1, MITF, ITGAL, PTPRC, HYAL3, PML, FRK, HAVCR1, CXCR3, FZR1, ADA, GIPC1, COG4, MKNK2, OLR1, IL4R, HOMER3, GSK3B, IL12A, ALG2, ASCL1, PDIA3, GP1BA, CIDEB, CCR5, RC3H1, IL12RB1, NCKAP1, CALCA, IRS2, PRL, SDCBP, NTRK3, NUMA1, CNKSR1, YWHAZ, LTF, INS, IKZF5, NFKB2, SRMS, ADCY10, GSTM1, NR4A1, SLC9A1, GRIN2D, DCC, TSHB, ADORA2A, CTTN, STING1, MYD88, BDNF, ABCG1, RFT1, LIF, FGF23, MT-CYB, BRCA2, MAP2K4, DEFA4, CAPRIN1, TBL1X, MMS19, CRYGD, EEA1, TRPV4, CCNA1, CRABP2, UCP3, UBE2D3, KLF1, RYR1, MUC3A, SNTB1, ARFGAP1, ENDOG, TNFRSF11B, FADD, EPHA3, CDC50A, CASP4, VASH1, SELL, FGB, FOXP2, TRIP10, SAA1, CGB3, HGF, SIAH1, ITGA6, ITGA2, NR4A3, USP27X, SNAP91, WARS1, CYP3A4, PARD3B, DHFR, HBA1, CRHR2, SYK, ARF6, HESX1, VTCN1, DNMT3B, FASN, BEST1, SIRT5, MPI, FAP, PRKCI, DRD2, NAT2, KAT5, MCF2L, CALB2, WDR44, MTOR, IL2, ACKR3, SCG2, TCF4, NR0B2, SHH, TNFRSF10B, STK38, FOSL1, PVR, EGR2, SPTAN1, ARFGEF2, COL5A1, OSM, RNF41, DDOST, ANGPTL2, SYP, MYH6, MGST1, HMGB1, TGFBR1, PGR, GSDME, NR3C1, RTN4, OTX2, EN2, AMN, LDB1, GRIN2A, KRAS, IFIT2, LIMK1, TMBIM4, ACSL5, IGF2, FGF20, HRAS, BIRC6, CALM1, MCF2, PDE4A, TRAF1, PTK6, HLA-DPA1, TNFRSF1B, GML, BMP7, CD70, NF2, TPH1, FNBP1L, DPAGT1, NTRK1, CCND2, EGLN3, CXCL9, SPTA1, RALGDS, CACNA1S, WIPI2, LDLR, GSK3A, GADD45B, F2, IL10RA, EIF2S2, IP6K2, ANXA1, BCL2L2-PABPN1, PSEN2, SKI, GLUD1, CD36, ADAMTS5, SERPINB3, NES, ADAR, PDGFB, DSC1, HECTD3, GSTP1, NKX2-5, MYOD1, CCR6, GPR55, WT1, BCL2L12, MALT1, AGTR2, UBR7, AGFG1, BHLHE40, CMA1, THPO, B2M, TRAF2, F2RL1, PARL, CACNA1B, GADD45G, USP9X, IFNG, MTDH, KIT, FGFR3, MAPK8, IL2RB, APPL1, GP9, LRP1, CTNNB1, EDEM1, CLDN1, VKORC1, CUL2, TCN2, MAP1LC3A, FGF19, ATG10, MAP2K3, PYY, PALB2, MMP3, GNE, GFAP, USP24, SLC45A3, EYA1, DICER1, COX16, PRPF8, ZC3HC1, CYSLTR2, SSR4, CCR3, RAC2, TBC1D15, RUVBL1, SHC1, S100A9, DPM1, CHD4, BMP4, NOMO3, CCNA2, MYH11, CBLIF, WDR91, KRIT1, CARF, NLRC4, SLC8A1, NDUFS7, SLC7A5, SIM2, ING4, SSRP1, INSR, CAMK4, EPB42, CNKSR2, ATR, PRF1, STAC, TET2, PTPRS, NDRG2, IRS1, RABAC1, MMP1, CASP2, HAMP, EN1, EFL1, CREB1, RAB3A, SGCB, MIB1, MTF1, CETN2, SIVA1, LIPC, FAIM2, ID2, MYC, FBXL2, HLA-B, DDR2, BTK, CARD18, MEF2A, GATA1, AGT, ERG, PLAT, IRF3, IGF1, DMD, BOK, EDNRB, OSBP, AKAP9, TIMP3, PLAU, PROP1, IER3, FOXG1, USP22, PARP2, SOS2, NOTCH1, TLR9, RAB7A, MUC2, G0S2, RUNX2, STAT1, SELP, COQ4, AMACR, MBIP, CXADR, FBXL19, DFFA, HCRT, LEP, LIFR, MLKL, ATP5MJ, CCL11, AR, GH1, ASCL4, ADK, SLC37A4, NLRP1, TNR, DDR1, SLC9A3, IL18R1, DISC1, IL19, SSB, POLG, STUB1, DDX3X, IFI27, ILK, GCLC, DNAH8, CNR2, MUC5B, SPTB, NOS1, PEPD, BMI1, SNAP25, MSX1, KMT2A, CD8A, DEFB103B, PROS1, KRT9, CDK5, CASP9, VDAC1, IL7R, LALBA, INHBA, TBX21, BIK, COL2A1, CSNK1A1, TLR5, CHMP2A, RABGGTB, EPRS1, CNTN2, OTULINL, TCF7L2, IL6, GRINA, APP, MAPK10, CAPN1, APOE, PLOD3, EFNA2, H6PD, FABP12, LZTR1, APOBEC3G, CD53, MAOB, ATM, CAT, TTN, PRICKLE1, TCF12, TGFA, KITLG, MCM10, NTRK2, CD163, JAK2, GRB2, SOCS1, MYH7, H2AC20, ARNT, HSPA4, GPER1, IGFBP3, PDCD1, AFAP1L2, GLE1, TIMP1, MMAB, FARP1, OTC, MMP7, FANCB, BID, TIGIT, RELN, EPHA6, CCNG2, KCNH2, SET, SUFU, PRKCQ, CFI, CR1, RNF31, IL1RAPL2, BMPR1B, PLEK, SOD2, RTN4R, CD63, FICD, CXCL10, IL4, TNFSF8, PTGS2, PLK1, PPARG, PYCR2, CASP3, MB, MIF, MBL2, MAP3K14, CFLAR, CUL1, SLC6A3, MAPK9, EYA3, RXFP2, NDUFS4, SELPLG, SOX10, ANXA5, HAVCR2, TRDN, LCN1, FGF5, STX4, NF1, IFNB1, RUNX1, FLNB, INSL3, NEDD4, JAK1, NLRP2, CA9, ABT1, PSME3, BIRC7, CSF2RA, NUMBL, RAMP2, UXT, GDNF, PIDD1, TNF, PRTN3, ENO2, PARD3, ATP5F1E, LHX2, FLI1, SAG, DLG4, IVL, TMC8, ZBTB18, CTCF, CCR4, PTPN6, CLU, MICAL1, TICAM1, DAPK1, BAK1, NRG1, TICAM2, C1QA, MAP2, RAD51, RFFL, CR2, AP2M1, GUSB, LRP2, BIRC3, OPRM1, RUNX3, UNC5B, FGFR2, GADD45A, LIMD1, IRF9, TMEM119, PTGS1, CYP27A1, TNFSF12, TP73, FLT3LG, APOA4, PRELID1, MMP9, DAG1, LCN2, PCGF1, PLCE1, XPC, TRIO, ADM, CDK4, HMGCR, LGALS4, PPP2R1B, MECP2, ELK1, TAC1, HDAC9, MYBL2, GRIA1, APOD, IAPP, EPHA4, SNCB, ITGB3, SUMO1, PECAM1, SYNE1, COQ7, RPS6KB1, NFATC1, TERT, CCAR1, ADRA1D, TNFSF10, ABCB1, RASA1, PARD6A, PPP1R1B, ZAP70, STAT3, NPSR1, PPIL3, DLK1, TUBB, EDIL3, RAC1, SGK3, GAP43, LGALS3, ITGB1, CRADD, NOTCH3, HCN1, UQCRFS1, LTA, SPAG6, G3BP2, TRIM28, MAP3K8, CRIP3, RANBP2, CRKL, BCL2L2, LYN, CAMK2G, TYMP, AFP, GNA15, CCN1, TXNRD1, WDR48, PNOC, FGF4, SOD1, C1QBP, KRT2, RPS27A, CDK2, CDH1, CHRNB2, TOR1A, NOS2, FGFR1, NSD2, SERPINA1, ZSWIM2, SMARCA2, SOX2, GPBAR1, HP, MUC1, PDC, MTHFR, S100A8, DNAJC6, CAMP, KLKB1, RECK, NANOG, HMGA1, ENPP3, SIRT2, NR1H3, BEX3, PTS, HOXA4, H2AC18, TRAF5, MSN, CBS, VIP, SNTA1, SLC17A6, EIF4EBP1, TNFRSF9, FGF22, BFAR, CARD11, MS4A2, ADAM8, RIPK1, AIM2, BACH1, CD79A, ACVR2A, DAPK2, TFE3, YWHAE, HPR, CHTOP, GDF15, KLRK1, PDE2A, FBXL12, CASP6, RHOA, HTR2A, AKT1, DPP6, PTPA, GATD3, SNCA, MMP15, TNC, NR2E1, RELA, AURKC, SCN1A, CSF3, HARS1, FIP1L1, CDKN2B, CCND1, PROK2, PTPN11, SMAD2, GABARAP, ARHGDIA, CLDN4, VDR, AIFM2, SNCG, BCL3, TACR1, SLC11A2, STXBP5, MICA, CTSG, PTPN1, SFRP2, MPO, TREM2, POLR2B, F7, VPS13A, TLR2, SEMA4D, AIRE, CCN2, ICOSLG, TXN, VPS13C, SMPD2, NPPA, FGF3, DDB2, EDN2, AGTR1, RAF1, AKAP13, PABPN1, F12, IL2RA, EPAS1, VWF, IFNL1, CSPG4, STK3, MTCH2, USP21, NDUFA13, CNTFR, ERBB3, IGF2R, TNFRSF10A, GHRHR, CSN1S1, BCOR, STOX1, COL1A1, PTPN13, TGFBR2, DNASE1L3, ABCD1, CDKN1C, PCSK9, LORICRIN, HOXA1, THBS1, KRT18, CDKN1B, IFIH1, TEPSIN, UBE2D1, PDGFRB, WRAP53, FLT3, CALR, CASP12, CHRNA2, PRAME, CTSK, TAB1, HAPLN1, CDKL5, CYP1A2, RICTOR, GZMB, AIFM1, CXCL2, ATF3, ITPR1, FOXM1, CASP8AP2, UPK3A, ATP6V1A, COL1A2, MDH2, FHL2, E2F1, TIAM1, TRPA1, ABL1, RBCK1, CA2, POMC, SH3BP4, IL6R, GZMM, UPK1B, CD68, CALCRL, GRM5, PKP2, RYR2, LTO1, PDPK1, TSPAN7, BAG6, TOP1, FTMT, HDAC2, SPP1, KEAP1, FLNC, DLX2, CD9, NKX2-2, IRF1, CAV1, RARS1, GP1BB, HRG, LAMA2, FCN2, CYP17A1, GAD1, SPI1, SNTG1, CASP1, TNNI3, EGLN2, BCL11A, FGF16, SOCS3, CHEK2, IGLL1, BRAF, RB1CC1, RCVRN, CYBA, TRADD, SNTB2, VAMP2, TNFSF11, LTB, NFATC2, PLCG2, FAM3B, ELOC, FBXO2, GFRA1, RNASE3, NRN1, PICALM, CNOT3, SLC25A13, H1-2, MFSD8, ZBTB10, VCAM1, PPARA, HSP90AA1, TNFRSF18, BMP2, NOS3, CHEK1, CTLA4, IGF1R, VIPR2, AGAP2, TNFAIP3, ATF6, FDFT1, EIF2A, LUC7L2, SLC30A10, BCR, ATOH1, PHLPP2, CLSPN, LAG3, UBXN6, KCNAB2, RBX1, BCAP31, H3-3A, ERCC5, CIB1, CDH5, SEMA3A, TRPV1, ANO6, APOB, SCN5A, GLP1R, ACE, MGAT5, IL12B, BMP5, RAB5A, AXL, GLI1, GHSR, FAS, SFRP1, LOC102723407, DIABLO, EIF2S1, IRF2BP2, NPY, CDK7, ADRB2, WWTR1, FGF2, TACR3, MASP1, HTR3A, BBC3, AVEN, LILRB2, WWOX, KRT13, THBD, CCL20, BAX, AKR1B1, IL5RA, ATG2B, AHCYL1, ORM2, PRPH2, LHX3, LOXL3, SLC4A7, IL12RB2, NCAM1, FBLN2, SREBF2, YES1, CYGB, IL13, SHBG, XBP1, MMP11, GJA1, CETP, PARK7, HSPA8, EMX2, GDF11
Column: Table2.xlsx-Sheet1-Unnamed_22

Genes (156): HMOX1, ERBB2, GSTM1, RB1, PTEN, AGTR1, PRKCA, ATM, F10, MAPK8, FIS1, IKBKB, WWOX, IFNA1, NDUFS4, SLC25A6, CDKN1B, OPRM1, PRL, PPID, APP, CS, RECQL, MFN2, LEP, F3, CYP3A4, VIM, PPIF, CYP2D6, SNCA, HTT, SLC25A3, TRAF2, PGR, IL2RB, FASLG, IL13, MMP9, BRCA2, F2, SLC25A4, PLA2G4A, HK2, SLC25A17, CASP8, PCNA, XDH, POMC, TNFSF10, AIFM1, PLA2G2A, GSR, IL1B, EGFR, HEBP2, CYP1A2, TH, AKR1B1, ALB, CD44, CDKN3, ANXA5, TXN, CASP3, AKT1, IFNG, CDKN1A, CYP2C9, SEC61A1, PTAFR, ABCD1, NFKB1, CDKN2A, CCL26, TP53, PTGS1, TXNRD1, TSPO, HTR2A, ABCD3, MAPK1, CASP9, FAS, PLA2G6, SDHB, CHEK2, DNAH8, UCP1, MLH1, SEC61B, BID, CSN1S1, BDNF, CYCS, DYNLT1, ALOX5, NAT2, IL1A, SELE, BAX, TLR2, NFKBIA, CAT, SEC61G, NOS2, MAP3K14, LDLR, OGDH, APAF1, FADD, MAPK3, ALDH2, P2RX7, SOD1, JAK2, NOX5, TNF, NOS3, CYP1A1, SLC6A3, DRD2, CAST, TRPA1, BCL10, ATP5IF1, HGF, IL10, SLC6A2, CCND1, IL2, CRYAB, RUNX1, CYP2C19, BCL2L1, C1QBP, VDAC1, ATG5, DIABLO, MAPK14, BAD, GPX1, RHD, NOS1, CYP2E1, CAPN10, PARP1, DNM1L, PRDX5, SUOX, F5, CHUK, GSK3B, FH, IL6, BCL2
Column: Table2.xlsx-Sheet1-Unnamed_23

Genes (102): IL6R, PPARG, SIRT6, CD5L, TGFB3, FPR2, SIRT1, MTOR, GABARAP, DYNLT1, SIRPA, KNG1, XRCC4, PROS1, NCF1, CD274, CRK, ADAM9, SFTPD, ALOX15B, NRF1, WDFY3, PTPN6, TGFB1, ITGAV, IRF3, IL1RN, LGR6, IL1B, GAS6, ABCC11, CLU, LGALS3, TGM2, CASP1, TNFSF13B, GAPDH, ITGB5, FGL2, ABCG1, ALOX12, SCARF1, FN1, PLG, AXL, NRP2, ID3, TREM2, CASP3, RHOA, MERTK, VTN, C3, CD14, FPR3, HAVCR1, TYRO3, MPO, ACKR2, NLRP3, XKR4, MSR1, SERPINA1, S1PR5, IL6, EGLN3, ARHGEF33, MFGE8, ALDH2, PHACTR1, SCARB1, TIMD4, GPR18, ANXA2, IGF2R, GATA2, RAB17, GPR101, CD47, HMGB1, PLCG1, CD300LF, SIAH2, ITGB3, PLAUR, EDIL3, NFE2L2, ABCA1, CALR, UCP2, QPCTL, ELANE, IFNB1, PLGRKT, UBE2D3, TLR9, APOE, IL33, TLR3, MBL2, ANXA1, NTN1
Column: Table2.xlsx-Sheet1-Unnamed_25

Genes (538): SPTLC1, SLC6A4, WNT3A, PDZD7, DFFA, IL9, AMD1, CCNT2, RAD50, GP9, PGR, MT-ND1, DRD2, CAT, MAP2, BCOR, STK25, SNCA, HPRT1, COL4A5, ACTN3, TOP2A, CNBP, EZR, THPO, NBN, BCL3, CHGA, IGF1, NPHP3, GPX1, DR1, RET, RP1, C9orf72, KRT20, TGIF1, ADRB2, FKBP5, RPS27A, ENPP3, TPPP3, RNASE3, GM2A, SPTLC2, SLC12A3, BCHE, HBA2, CR1, APEX1, TIMP1, HSPD1, OPRM1, APOBEC3G, AOC1, KITLG, CD84, BRAF, STAT6, FLNA, LRAT, KRT7, TKT, KIR2DL3, PRPH2, CCDC6, HPSE, CASR, COL3A1, MAPK10, INHA, WHRN, IDS, RPGRIP1, SRD5A1, SOD2, IL6, IL2RB, CSF3, C4A, CS, LRRK2, ABCB1, PVALB, WNT10A, OXTR, HLA-DQA1, VDR, ATP7B, HMGCR, IL3, TNFRSF1B, IL4R, TLR2, HTT, TLK1, F11R, SNRPN, DSPP, RUNX1T1, LCA5, IL2RG, PNOC, HBA1, PIEZO2, WNT7A, CYP2E1, KCNH2, SST, CYP1A2, SNRNP200, HRH2, LGALS3, ESR1, CD4, KCNQ1, DMD, SMAD4, IL15, SLC17A5, TGFB1, DUOX2, DRD4, DFFB, MTOR, CD47, ACP3, ENDOG, FGF23, F3, PPIG, CYP2C19, ARHGAP28, SCN9A, F9, USH2A, CD36, BCL6, RBP4, CD55, RDH12, VIM, IL5, OXA1L, WNT9B, ADRA1D, INS, NAGLU, APOBEC3F, CDKN2B, HLA-A, IL4, WNT7B, EGFR, APOE, HLA-B, PAEP, CXCL8, TMPO, PDE6B, SPATA7, DES, AHSP, GHRH, ATM, IL12B, ICAM1, TPT1, NTRK2, SOD1, WNT5A, APOH, FGF7, FLG, FAS, EPX, SCN5A, SERPINA1, PCNA, ZNF469, SCN11A, FOXP3, SLC34A1, CSN1S1, ADRA1A, ABCA4, PLEKHN1, ICOSLG, OLFM4, KNG1, KLKB1, SCN10A, EPO, CALB2, ANGPT2, NOS2, CYP1A1, GLRA1, EPHX1, DNMT3A, SPRN, AHR, SPTBN1, UTP3, RP2, IL13, DNTT, ADGRV1, PRNP, GPT, GSTP1, CYP3A5, RDX, SLC18A3, NAT2, HLA-G, COMT, MSN, RAC2, HADH, NES, TLR7, BAX, POLB, RPE65, NPHS1, RGR, CST3, CD2AP, POLM, IFNA2, CCR5, WNT10B, CCL5, FIP1L1, CD46, RALBP1, ADRA1B, BCL2, TOMM40, CGB3, BAD, MKI67, FUS, ROCK2, FGF2, PROM1, GZMB, PLCD1, CRP, B2M, PPBP, HSPB1, IL1A, MTMR7, TSLP, SMCHD1, DNMT1, IAPP, SYP, CYP3A4, F7, CNGA1, GEN1, IL10, SNAP25, PDCD1LG2, GSTM1, RAF1, CTSB, HFE, ADRB1, ENOSF1, PTMA, AFM, LIF, ADM, VWF, SLX4, MT-CO1, TNFRSF11B, DRD1, SHBG, AFF4, DUT, ACE, IFNG, LIG4, F8, TULP1, MSMB, MB, SCP2, WNT8A, PTGS2, WNT2B, WNT3, HSP90AA1, CRYAB, FLT4, TP53, ATL3, TCN2, LAMA1, EYS, CRX, AICDA, DCLRE1C, NR2E3, STMN2, ESR2, DRD5, HTR2C, CALCA, CBLIF, MAPT, KLK4, APP, MRE11, ALDH7A1, AGTR1, LCN2, GHR, KDR, DUOX1, NUDT6, BRF1, GYPA, HEXA, CTDSP1, NR1H2, JUN, AR, IL6R, STK26, GUCY2D, F2RL2, CYP1B1, MS4A2, CDX2, IL1B, GPHN, IL2, CRYAA, GGT1, IL2RA, GYPE, NGF, ANGPT1, IL1RAPL2, KIR2DS4, ZC3H12A, CRB1, RPSA, F2, WNT1, RETREG1, CDHR1, KIF1A, PTS, PDCD10, CDKN2A, NKX2-1, VEGFC, ROM1, TBP, ALDH9A1, MIF, C3, MAPK14, CCL11, TACSTD2, CYP2D6, H2AX, CDKN1A, RD3, SAG, HPSE2, HSD17B10, GC, ACHE, PDE6A, CD2, FLT1, GSTT1, EPHX2, WAS, PTH, LAMP2, RC3H1, GSDME, TOPORS, CYP2C9, GRP, SULT1A1, KLK3, NGFR, SLC47A1, TLR4, TARDBP, SERPINA3, SCN2A, LAMP1, CD59, CASP1, TGM2, PAX6, NCOA4, DHDH, EGF, PRDM12, ADAM12, SLC22A2, MEF2C, GNLY, CETP, ACTC1, HBG2, ALB, TIA1, PTCH1, ELP1, SCGB1A1, CSN3, F11, CASP3, ADRA2A, RPLP2, GH1, NPHS2, SLC44A1, LAP3, CYP2A6, LHB, NTRK1, TNF, COL1A1, PON1, GSR, F5, NPRL2, HRH3, PRND, RARB, PEPD, FLT3, ALOX5, PCSK9, CASP6, TNFSF11, CTSC, BGLAP, RNPC3, RHO, HTR2A, MAVS, SIX3, S100B, MERTK, RLBP1, TRIM33, DDB1, SYNPO, RUNX1, ZFYVE26, PEDS1, PREP, GSTM3, TTR, WNK1, GFAP, HBB, PDCL, HNMT, CYP2B6, GYPB, CHRM3, AGER, GCH1, UGT1A1, CA3, ZIC2, ALKBH1, SOD3, LDLR, KL, TF, TXNDC9, ENO2, LALBA, ADRA2B, DRD3, BDNF, MUS81, AKR1A1, XDH, CASP8, CCR6, DNMT3B, STK24, HRH1, TH, HTR3A, PLA2G4A, F12, PRL, PIK3C2A, CREBBP, NPY, ROCK1, CXCL5, FADD, BCL2L11, PAH, GSS, ADRA2C, TEK, PCK2, IFNA1, MT-ND5, CTSL, VEGFA, MRGPRX2, IL33, F10, LPL, TRH, PRPF31, HLA-DQB1, IL1R1, IL18, CEP290, MCL1, GPR174, PSEN1, SERPINC1, STH, NTRK3
Column: Table2.xlsx-Sheet1-Unnamed_27

Genes (946): COL5A1, FAM193A, PSMA5, RPGRIP1L, SPINK1, TBX2, SYCE2, HK2, CETN1, SOX17, PSMA6, EYA2, RPL6, NUP88, RNASEL, YWHAB, ZFPM1, TXNIP, HSP90AB1, PIGF, CCDC14, NUTM1, DNASE1, PRDM5, KIF11, THBS1, MMP9, VIM, COMT, NCOR1, NOXA1, LDHC, PIBF1, JMJD1C, LMO2, SPAST, NDUFS4, APOBEC3B, BIN1, KIF15, NFKBIA, IGFBP7, RPS29, CLTA, UBA52, AURKB, TCF12, APC, CTSD, EDN1, IL17A, SMTN, PIK3R1, DMC1, GATA4, TGFBR2, MBD2, OXT, PSMB11, COL3A1, UBA2, DICER1, RNF169, PRKN, VCPIP1, SART1, CNOT7, PARG, ZEB2, PCNT, HLA-DRB1, WAPL, DCX, PSMB6, CBX5, IDUA, TNF, NCOA3, NF2, F2, SMAD3, PAFAH1B1, GCDH, PSMD5, BRAT1, RCC1, FANCD2, DCLRE1A, SPHK1, TGIF1, PINX1, VHL, COMMD4, PHLDB2, TJP1, H1-1, ABCC8, CIZ1, BIRC5, MTX3, SLX4, CAMSAP1, RARB, SQSTM1, XRN1, CEP170, RPS27A, ARHGAP22, SLC16A1, APAF1, TP53BP1, SHH, TRIP6, POLD1, H2AC17, KIAA0753, AIF1, AGPAT2, BFSP1, CYB5A, NDE1, FBXO46, ORC2, IREB2, CCL2, PRDX1, ATP5F1E, ACE, NPY, LRP5, PSMD10, TBC1D2B, DZANK1, PAK1, PGF, CKB, DES, HSPA4, AURKA, MCM3AP, CTSL, CDC25C, CDC7, LMNB1, NDUFB10, RPA3, PSMD11, CKAP5, VDAC2, SEPTIN6, CRYAB, TPR, TRADD, MIIP, MKI67, WNK1, FBXW5, KIF20A, STMN1, PSMD7, ATM, NSMCE4A, PSME4, IL1B, SIRT2, CYC1, MYH11, GUSB, MTOR, DSP, CDC20, TERF2, PSMA3, MCL1, CDC5L, MTHFR, CHEK1, FASLG, DMRT2, ENPP1, CHRD, NEK6, CSNK2A1, PSMC1, PPM1D, KIF18B, MYC, MAPRE1, ANKLE2, CDC45, MAPK8, VRK1, CDKN2AIP, TBCD, MAD2L1, SEPTIN7, PLA2G4A, FARS2, MAPRE3, MYB, COL6A1, SEC23IP, KIF3B, TUG1, PRKD2, UBE2I, TGM3, TIMELESS, BRCC3, MCM10, NUDC, PSMD4, SVIL, GIGYF1, HRNR, KIF14, MEIS2, TRIM24, FOXL2, RANGAP1, F2RL1, GNAS, CDK2, HLA-A, PPP2R3A, PSMC5, BAG3, LMO3, HMGA1, CDKN1A, DENND5A, LZTS2, BIRC7, DNMT3L, ARG1, SYNM, NFKB1, VCP, ACTA2, RYR2, STIL, DTL, PRR12, RP1, GDF2, SPRY3, GNAI1, RHOBTB1, PSME1, UBR5, FZR1, TUBA1B, ENG, AXL, USP15, TOP2A, PSMD12, SERPINC1, BABAM2, DCAF11, TRIM39, GATAD2B, RPL36AL, HIF1A, XRCC2, COL6A2, DYNC1H1, RPA2, NAV1, CEP152, PRKDC, RNF213, SCAF8, NFE2L2, FBN1, CCNF, PSMD3, SEPTIN2, NAMPT, BIRC3, LIG4, NEK9, RFX5, FBXO5, HLCS, RAD17, MCM2, SF3B4, ZNF746, CDKN3, FGG, CTC1, MT-ND1, AQP4, ELN, RBM27, SLC6A3, LDLR, CCNG1, KDM5A, BRCA2, REXO2, CDKN1B, PTK2, CDK11A, ACO1, XRCC3, FKBP5, BAD, PPP1R10, KNL1, MEN1, EDC3, POU5F1, CPSF6, NOTCH1, CLASP1, SIPA1L1, BARD1, MAD2L1BP, MSI1, CNTROB, PTPA, CASP7, TANK, UNC45A, IRF2BP1, STAG2, SFRP4, PLK2, CCN4, TRIM37, SSNA1, TP73, HDAC6, ANXA2, PSMB3, PRKAB1, AURKC, RANBP2, MLH1, ANKLE1, TNRC6A, BID, DNMT1, CFTR, INS, GSTM1, BANF1, IL10, ZNF69, ALB, VEGFA, PPP1CA, H2AX, NIN, MACROH2A1, EPHX1, MAP7D3, OFD1, SF3B1, GLIPR1, CEP170B, MAP4, CYP4V2, KATNB1, PSMB10, F10, CDK5, RPS28, MAPK10, CAST, H1-2, F8, CCAR2, PSMB1, RAD51, CENPH, BAP1, BMAL1, PBX1, CDK4, KDR, PKMYT1, CDC25A, MOS, CUL1, PARP1, MASTL, CASP2, RTEL1, DCK, IMPDH1, TP53, ATXN1, CENPI, FHL3, CASP9, ZNF592, CDT1, ISG15, MCTS1, PDGFB, HBB, MRE11, KIF6, USP7, HLA-B, HNF1B, CASP8, EEF1A1, TBP, CXCR4, YWHAE, MGA, FAU, SYK, TBX5, FGA, CCNA2, KCNH5, MRPL58, SUCLG1, NUMA1, SFN, CDKN2B, TINF2, LIN9, KAT8, TOP1, UBE3C, ALMS1, POLG, RPA1, ANKRD12, HSPA5, PNKP, CLTC, DNMT3A, IL2, PRKCA, CFH, CRLS1, TNRC6B, S1PR3, ROCK2, CENPK, WEE1, CTSB, SELE, F3, DRD2, ARHGAP29, SPATA2, ATF2, NCAPD3, EPAS1, TARDBP, KMT2D, BIRC2, ANLN, GSTP1, NUCLEOLIN, IFI27, RASAL2, NAIP, CEP350, HNRNPA1, CAMSAP2, GRIN3A, RPL28, STMN3, XIAP, DCD, CNBP, TG, GADD45A, TUBB3, FST, PTTG1, LRP1, ARHGEF18, MAEA, PLK1, PSMB4, NUDCD1, TRIO, IGF1R, CHML, BORCS6, ACTR3, ERCC1, WDR1, HMOX1, CASP3, CELF2, MEIS1, SCN9A, FBXO11, NEK2, TICRR, ACTA1, SUGT1, TPRN, BRCA1, TACC3, FGB, CDC27, CST3, RNF2, HSPB1, GSK3B, TERF1, MYT1, CABIN1, PKD1, XAB2, UBE2D1, HMGA2, CCK, HSP90AA1, POMC, C2CD3, RELA, PSMB7, SUCO, CALCA, KCNH2, CBR1, RAB10, MT2A, PTGS2, NFRKB, CCNE1, BCOR, BASP1, GFAP, UBE2O, PPP1R9B, CHKA, CENPA, TOMM40, NBR1, SPOP, UBL5, AKAP8, SEC24B, PSMD1, MAPK14, TGFB2, TTLL5, PPP1R13L, UBE2M, DMD, MDM2, U2SURP, CCDC102A, DNM1, SUMO1, POLR2A, EML2, DIABLO, STAG3, SUMO3, UBB, MAPK3, PSAT1, GSR, ROCK1, HSF1, COPB2, CASP6, ANXA5, NIPBL, NEK7, HUWE1, ACVRL1, PRDX5, H2AC16, DSG1, RXRA, TBCB, CDK20, APP, IQGAP1, SGO1, PLK4, MB, USP33, UBN1, PSMD13, PSME3, GABRB3, PSMD6, ZNF217, KRABD3, CCNB1, RBBP6, HDAC9, RPL18, CDK19, SETMAR, IRS2, CASP1, CXCL12, AFMID, NRIP1, LMO1, EPO, KIF2C, CTNND1, ERCC6L, YWHAZ, PSMA8, RPRD2, PPP2CA, MYCN, PSMC3, LOXL1, SBSN, GNAO1, HDAC1, RPL29, AMD1, PALLD, SUMO2, BOD1L1, NDC80, SIPA1, RAB6A, MAP2, APEX1, ESR1, JAK2, ARHGAP31, CDC6, FLNA, ZNF318, CHEK2, EPOR, TOPBP1, MIF, ESR2, ENDOG, PLK3, POLE, AIFM1, ACD, SMAD4, RECQL, HASPIN, EML1, BCL2, TNFSF10, ATG3, GSTT1, SALL4, STAG1, UTP14A, MT1E, CTCF, CLIP1, SAE1, IDH1, TUBA1A, SUPT5H, RBMX, RPL7, PTK7, RB1, CYP17A1, KCNJ6, CEP192, DOCK8, PSMC6, RBM10, INSR, CLASP2, CEP131, CSTPP1, ZNF776, PHB1, NUP54, STAU1, NNT, ARL2, DEFA5, ID3, DIO2, SMAD2, CCN1, TUBG1, EFL1, ORAI3, COL1A2, POT1, EVI5, SMG7, MET, PRMT5, SMC5, TAOK2, ADPGK, KLF5, LTA, MECOM, CTSK, CYP1A1, INF2, CCND1, IRF2BP2, CRIM1, HSPA1A, LGALS1, SLAIN2, EGFR, SOD1, ABT1, BRD4, COL4A2, STRAP, FBXW11, VCAM1, IGF1, PSMB9, PSMF1, PSMD9, KIF13A, AP3S1, CDCA8, SNW1, SST, BCL2L1, EXO1, PRDX3, RAN, YEATS2, MLKL, DCTN1, UBC, CGAS, TGFBR1, BUB1B, SEC16A, CYCS, RBM3, CDKN2A, IL6, BAX, PRKCQ, DLG5, RAVER1, STMN2, ELAVL1, TAOK1, STING1, TGFB1, FUS, MAPRE2, FBN2, POLGARF, PSMD2, CDK1, S100B, GIGYF2, NOG, PSMB8, SP1, CDC25B, KIF21A, TBC1D2, FGFR1, RPL4, ATG5, RIMS1, NCKAP5L, TPX2, RAC1, PIK3CA, NID1, ERCC2, BOLL, IFNG, BDNF, CFI, C9orf72, ACADVL, HAUS6, IDO1, THBD, FLT1, TXN, COL1A1, CCP110, SMC6, CCND3, STN1, NLRP3, PPARG, GRN, UNC5B, ATR, KCNA2, FBXO31, CDK11B, LUC7L2, KLF14, PSMB2, TUBB8, MAP1A, NOTCH2, TRIM33, MBD3, RASA1, ERFE, BNIP3, PCM1, SCYL2, FOXM1, SKP1, MBD1, NCOR2, GTSE1, XAF1, PSMA7, EMD, ZNF281, DUSP19, FILIP1L, BTRC, UBE2C, RAD51D, MEF2D, SRC, REC8, ANKHD1-EIF4EBP3, MED23, VWF, CEP85, FBXO4, SARM1, PSMC4, DDX5, CPAP, STOM, SMN1, RELN, KRAS, ZC3H11A, PSMA2, SLC17A5, A1BG, H2AC13, ENO2, HDAC2, KIF13B, CCNA1, TERF2IP, KMT2A, MBLAC1, H2AC11, RPS8, RAD52, KIF21B, INCENP, DCAF7, NQO1, SUB1, GLO1, PIK3C2A, FES, H2AC15, PSPC1, HSPA9, PSMC2, MAD1L1, SPEN, EEPD1, TUBB2A, ABCB1, NF1, NHEJ1, CENPE, BLM, TSPAN32, PSMB5, PLA2G7, PSMD8, TBX20, TIPIN, EIF4E, CKAP2L, PLAT, PSIP1, BMP4, EYA1, TTK, HOOK2, CAT, POSTN, TUBB, DIAPH3, PIN1, ARF6, PSME2, ERBB2, WASHC4, LDHA, CDK7, HSPA8, SYP, ACVR1, PBK, PPIF, GATA1, FHL1, FKBP4, NTRK1, PCCB, NUP98, GMNN, NPY4R, NPHP4, SETD2, TRAK1, IKBKG, SPICE1, MAPT, AKT1, FAS, SIPA1L3, SNCA, BCL2L11, MAPKAPK2, BEND3, ALPP, PTEN, SERPINE1, PKD2, FHL2, REXO4, PSEN1, SF3B3, PSMD14, LIMK1, CD9
Column: Table2.xlsx-Sheet1-Unnamed_28

Paper: PMC12491174 (part 2 of 3)
